Paper: PMC13594894
Gene lists read by software from the paper's tables and supplementary files (Rummagene). Names were converted to human gene symbols, whatever the organism studied; row order is not kept.

Column: mmc1.docx-3-Genes1
Genes (7): HMOX1 IL10 IL4 IL6 NFE2L2 NQO1 TLR4
